Paper: PMC9513462
Source: Rummagene, which extracts columns of genes from supplementary tables. Genes are given as human symbols even where the study used another organism, and not in the table's order.

Column: DataSheet_1.xlsx-Supplementary_Table_S1-Table_S1_The_primers_for_select_genes; DataSheet_1.xlsx-Supplementary_Table_S10-Unnamed_0
Caption: quantitative polymerase chain reaction assay were obtained from Primer Bank, which are shown in **Supplementary Table S1**  Click here for additional data file
Genes (6): ABAT, ALDH6A1, CHDH, EPHX2, ETNK2, FBP1

Column: DataSheet_1.xlsx-Supplementary_Table_S4-Table_S4_The_DEGs_of_TCGA-KIRC
Caption: quantitative polymerase chain reaction assay were obtained from Primer Bank, which are shown in **Supplementary Table S1**  Click here for additional data file
Genes (1251): AASS, ABAT, ABCB1, ABCC1, ABCG1, ABHD14B, ABHD17C, ACAA1, ACAD8, ACADM, ACADSB, ACE2, ACKR1, ACKR3, ACLY, ACMSD, ACOT13, ACOX2, ACP3, ACSF2, ACSM2A, ACSM2B, ACSM3, ACSS2, ADA, ADA2, ADAMDEC1, ADGRF1, ADGRL4, ADH1B, ADH1C, ADH6, ADM, ADORA3, AFM, AGMAT, AGXT, AGXT2, AHNAK2, AHR, AIF1L, AIFM1, AK3, AKR7A3, ALAD, ALB, ALDH1B1, ALDH2, ALDH4A1, ALDH6A1, ALDH8A1, ALDOA, ALDOB, ALDOC, ALOX5, ALOX5AP, ALS2CL, AMDHD1, AMT, ANGPT2, ANGPTL1, ANGPTL2, ANGPTL3, ANGPTL4, ANK2, ANK3, ANKRD2, ANLN, ANO1, ANO5, ANXA1, ANXA3, ANXA4, ANXA9, AOAH, AOC1, AOX1, AP1M2, APBB1IP, APOBEC3B, APOC1, APOD, APOH, APOL1, APOLD1, APOM, APOO, AQP1, AQP11, AQP2, AQP3, AQP6, ARG2, ARHGAP24, ARHGAP42, ARHGAP9, ARHGDIB, ARHGEF6, ARL4C, ARMH4, ARNT2, ARPC1B, ARRDC2, ASAP1, ASB9, ASS1, ATP1A1, ATP6V0A4, ATP6V0D2, ATP6V0E2, ATP6V1B1, ATP6V1C2, ATP6V1G3, AUH, AXL, AZGP1, BAZ1A, BBOX1, BCAM, BCAT1, BCHE, BCL2A1, BDH2, BDKRB2, BEX1, BEX2, BHLHE41, BHMT, BHMT2, BICD1, BICDL1, BIRC3, BKGD, BMPR1B, BNIP3, BPHL, BSND, BSPRY, BST2, BTN3A2, BTN3A3, BUB1B, C16orf54, C16orf89, C19orf33, C1QA, C1QB, C1QC, C1R, C1S, C1orf162, C1orf210, C1orf226, C3, C3AR1, C5, C5AR1, C5orf46, C6orf136, C7, CA10, CA2, CA4, CA9, CADPS2, CALB1, CALCRL, CALHM6, CAPN3, CASP1, CAV1, CAV2, CAVIN1, CAVIN3, CCDC102B, CCDC181, CCL18, CCL20, CCL28, CCL4, CCL5, CCN2, CCNA2, CCND1, CD14, CD163, CD1D, CD2, CD200, CD247, CD27, CD300A, CD300LF, CD36, CD52, CD69, CD70, CD86, CD8A, CD93, CD99, CDC50B, CDCA2, CDCA7L, CDH13, CDH16, CDH3, CDH5, CDH9, CDK18, CDKN1A, CDKN1C, CEBPB, CEL, CENPK, CENPU, CEP55, CFAP96, CFD, CGN, CHDH, CHGB, CHL1, CHRDL1, CHST15, CHST9, CHSY1, CKMT2, CLCN5, CLCNKB, CLDN10, CLDN16, CLDN8, CLEC14A, CLEC2B, CLEC4A, CLEC5A, CLIC2, CLIC5, CLMN, CLNK, CLSTN2, CLTRN, CMPK2, CMTM4, CNDP1, CNTN3, COBLL1, COL15A1, COL1A1, COL1A2, COL21A1, COL23A1, COL3A1, COL4A1, COL4A2, COL4A4, COL5A1, COL5A2, COL6A2, COL6A3, COL8A1, COLEC11, CORO1A, CORO1C, CORO2B, COX7B, COXFA4, COXFA4L2, COXFA4L3, CP, CPA3, CPE, CPN2, CPNE2, CRHBP, CRIP1, CRTAM, CRYAA, CRYL1, CRYM, CSDC2, CSF1R, CSF2RA, CSF2RB, CSPG4, CST7, CSTA, CTH, CTHRC1, CTNNAL1, CTSH, CTSS, CTSV, CTXN3, CUBN, CWH43, CXCL10, CXCL11, CXCL13, CXCL16, CXCL9, CXCR4, CYFIP2, CYP17A1, CYP24A1, CYP27B1, CYP2B6, CYP2J2, CYP4A11, CYP4F2, CYP4F3, CYP8B1, CYRIA, CYS1, CYTIP, DACH1, DAO, DARS1, DCLK1, DCN, DCXR, DDB2, DDC, DDIT4, DDN, DEFB1, DEGS1, DEPP1, DHDH, DHRS11, DIAPH2, DIO1, DIRAS2, DIRAS3, DLGAP5, DMGDH, DMRT2, DNAJC12, DNER, DNMT3L, DOC2A, DOCK2, DPEP1, DPP6, DPYS, DPYSL2, DSP, DTL, DTX3L, DUSP4, DUSP9, ECHS1, ECI2, ECRG4, ECSCR, EDIL3, EDN1, EDNRA, EDNRB, EFHD1, EGF, EGLN3, EHBP1L1, EHD2, EHF, EIF4EBP1, ELF5, ELMO1, EMCN, EMP3, EMX1, ENO2, ENPP2, ENPP3, ENPP6, ENTPD1, ENTPD5, EOGT, EOMES, EPB41L5, EPCAM, EPHX2, EPN3, ERBB4, ERICH4, ERMP1, ERO1A, ERP27, ERVMER34-1, ESM1, ESRP1, ESRRG, ETNK2, ETNPPL, ETS1, EVA1C, EVI2A, EVI2B, EZH2, FABP1, FABP5, FABP7, FAM110C, FAM151A, FAM169A, FAM171A1, FAM216A, FAM222A, FAM3B, FAP, FAS, FBLN5, FBN1, FBP1, FCAMR, FCER1G, FCGR2B, FCGR3B, FECH, FERMT3, FGF1, FGF9, FGG, FHIT, FHL1, FHOD3, FILIP1, FKBP10, FLRT3, FLT1, FMO1, FMO4, FMO5, FN1, FOLR1, FOLR3, FOXC1, FOXI1, FOXJ3, FPR3, FREM1, FREM2, FSCN1, FTCD, FUT3, FUT6, FXYD4, FXYD5, FYB1, FYB2, FZD1, G0S2, G6PC1, GABARAPL1, GABRA2, GAL3ST1, GALM, GAPT, GAS1, GAS2, GAS2L3, GASK1B, GATA3, GBA3, GBP1, GBP2, GBP5, GC, GCDH, GCH1, GDA, GDPD3, GGACT, GGH, GGT6, GGTA1, GIMAP2, GIMAP4, GIMAP6, GIMAP7, GIPC2, GJA1, GJB1, GJC1, GK, GK3, GLDC, GLIPR1, GLRX5, GLYAT, GLYCTK, GMFG, GMPR, GNLY, GOT1, GP2, GPC3, GPC5, GPD1, GPD1L, GPHN, GPNMB, GPR155, GPR183, GPR34, GPR65, GPT2, GPX3, GPX8, GRAMD1B, GRAMD1C, GRB14, GSTM3, GSTO2, GUCY1A1, GUCY1B1, GXYLT2, GZMA, GZMB, GZMH, GZMK, H2BC12, H2BC12L, HACL1, HADH, HAO2, HAPLN1, HAVCR1, HCK, HCLS1, HDHD3, HEPACAM2, HES4, HEY1, HGD, HHEX, HIBCH, HIGD1A, HILPDA, HK2, HLA-B, HLA-DMA, HLA-DMB, HLA-DPA1, HLA-DPB1, HLA-DQA1, HLA-DQB1, HLA-DRA, HLA-E, HLA-F, HLA-G, HLX, HMCN1, HMGCS2, HMOX1, HMX2, HOGA1, HOXD8, HPCAL1, HPD, HPGD, HRG, HS6ST2, HSD11B2, HSD3B7, HSPA2, HSPA6, HSPB8, HYAL1, HYKK, ICAM1, IDO1, IER5, IFI16, IFI27, IFI44, IFI44L, IGFBP2, IGFBP3, IGSF11, IGSF6, IKBIP, IL10RA, IL10RB, IL13RA2, IL17RB, IL20RB, IL2RB, IL2RG, IL32, IL4R, IL7, IL7R, INHBB, INPP5J, INSIG2, IRF7, IRF8, IRX1, IRX2, IRX3, ISG15, ISG20, ITGA4, ITGA5, ITGAL, ITGAM, ITGB2, ITK, IYD, JAG2, JAZF1, JCAD, KCNE3, KCNE4, KCNJ1, KCNJ10, KCNJ15, KCNJ16, KCNJ2, KCNK3, KCNK5, KCNS3, KCTD9, KDR, KIF11, KIF20A, KIF4A, KISS1R, KIT, KL, KLHL13, KLHL3, KLK1, KLK6, KNG1, L1CAM, LAD1, LAIR1, LAPTM5, LCK, LCP1, LCP2, LDHA, LDHB, LDHD, LDLRAD3, LEAP2, LEPROTL1, LGALS1, LGALS9, LGSN, LHFPL2, LHPP, LHX1, LILRB2, LIN52, LIPA, LMNB1, LNPK, LOX, LPCAT1, LRRC19, LRRC2, LRRK2, LST1, LUM, LXN, LY6E, LY86, LY96, LYN, LYZ, LZTS3, MAL, MAL2, MALL, MAN1C1, MAOA, MAP3K7CL, MAP4K4, MARCKS, MARVELD2, MCAM, MCM5, MCOLN3, MCTP1, MCUB, MEF2C, MEST, MET, MGAM, MICB, MIOX, MLKL, MME, MMP1, MMRN1, MNDA, MOB1B, MORN2, MPEG1, MPPED2, MRAP2, MRGPRF, MRLN, MRO, MS4A4A, MS4A6A, MS4A7, MSR1, MSRA, MST1, MT1E, MT1F, MT1G, MT1H, MT1HL1, MT1M, MT1X, MT2A, MTCL1, MTCP1, MTFP1, MTTP, MTURN, MUC1, MUC15, MYADM, MYC, MYH10, MYH8, MYO1F, MYOF, NAP1L2, NAPSA, NCF2, NCF4, NCK1, NCKAP1L, NDC80, NDNF, NEDD4L, NEFL, NELL1, NETO2, NEURL1B, NFE2L3, NIBAN1, NINL, NKG7, NLGN1, NLRC3, NLRC5, NMB, NMI, NNMT, NOD2, NOL3, NOX4, NPHS1, NPHS2, NPNT, NPTX2, NQO2, NR0B2, NR3C1, NR3C2, NRK, NTN4, NTNG1, NUPR1, NUSAP1, OAT, OGDHL, OGFRL1, OLFM4, OLFML2A, OLFML2B, OSMR, OTOGL, OXCT1, P2RX7, P2RY12, P2RY13, P2RY8, P4HB, PABPC4L, PACRG, PAG1, PAK6, PALM, PALM3, PALS1, PANK1, PAPPA, PAQR5, PAQR7, PARM1, PBK, PBLD, PBX1, PC, PCDH17, PCDH9, PCDHB14, PCDHB16, PCK1, PCK2, PCLAF, PCP4, PCSK1N, PDE10A, PDE1A, PDGFD, PDK1, PDLIM1, PDP2, PDZK1, PDZK1IP1, PEBP1, PECAM1, PEG3, PEPD, PF4V1, PFKFB2, PFKP, PFN2, PGBD5, PGF, PGGHG, PGK1, PHGDH, PHKA2, PHYH, PHYHD1, PIGR, PIK3C2G, PIPOX, PKM, PLA1A, PLA2G7, PLA2R1, PLAC8, PLAT, PLCB4, PLCD4, PLCL1, PLCXD3, PLEKHA5, PLEKHO1, PLG, PLK2, PLLP, PLOD2, PLPP4, PLPPR1, PLPPR5, PLVAP, PLXDC1, PM20D1, PMEPA1, PNCK, PNMA2, PNMA8A, PNP, PNPLA3, PODXL, POFUT4, POGLUT2, PPDPFL, PPFIA4, PPP1R18, PPP1R1A, PPP1R3B, PPP1R3C, PRAP1, PRC1, PRDM16, PRDX4, PRELID2, PREX1, PRF1, PRIMA1, PRKAR2B, PRLR, PROC, PROCR, PRODH2, PROM1, PROZ, PRR15, PRR15L, PRRG2, PRSS8, PRUNE2, PSAT1, PSMB10, PSMB8, PSMB9, PTGDS, PTGER3, PTGFRN, PTGS1, PTH1R, PTHLH, PTPRC, PTPRD, PTPRO, PVALB, PVRIG, PXDN, PYCARD, PYGL, QPRT, QRFPR, RAB11FIP3, RAB25, RAB29, RAB31, RAB37, RAB42, RAC2, RAD51AP1, RALYL, RAP1GAP, RAPGEF3, RARRES2, RASD1, RASL11B, RASSF10, RASSF2, RASSF5, RBP4, RBP5, RBP7, RCN1, RCSD1, RDH12, RECQL, REEP6, REG1A, RERGL, RFLNB, RGCC, RGN, RGS1, RGS18, RGS5, RHBDF2, RHBG, RHCG, RIDA, RNASE6, RNASET2, RND3, RNF149, RNF150, RNF166, RNF212B, RPL22L1, RRAD, RRM2, RTP4, RUBCNL, RUNX3, S100A10, S100A14, S100A2, SACS, SAMHD1, SAMSN1, SAP30, SASH3, SAT2, SCARB1, SCD, SCG2, SCG5, SCGN, SCIN, SCN2A, SCN3A, SCN4B, SCNN1A, SCNN1B, SCNN1G, SDC1, SEC61G, SELENBP1, SEMA3G, SEMA5B, SEMA6D, SERPINA4, SERPINA5, SERPINA6, SERPINE1, SERPINH1, SERTAD2, SFR1, SFRP1, SFXN2, SGK2, SH2B3, SH3GL2, SHC1, SHISA2, SHISA3, SHMT2, SIGIRR, SIM1, SLA, SLAMF8, SLC10A2, SLC12A1, SLC12A3, SLC13A1, SLC13A2, SLC13A3, SLC15A2, SLC15A3, SLC15A4, SLC16A1, SLC16A10, SLC16A5, SLC16A7, SLC16A9, SLC17A1, SLC17A4, SLC19A2, SLC22A11, SLC22A12, SLC22A13, SLC22A6, SLC22A7, SLC22A8, SLC23A1, SLC23A3, SLC25A10, SLC25A25, SLC25A33, SLC25A43, SLC25A5, SLC26A4, SLC26A7, SLC26A9, SLC27A2, SLC27A3, SLC2A1, SLC2A12, SLC2A2, SLC2A3, SLC30A2, SLC33A2, SLC34A1, SLC39A4, SLC39A5, SLC41A2, SLC43A3, SLC44A4, SLC47A2, SLC4A1, SLC4A11, SLC4A4, SLC4A9, SLC51B, SLC5A11, SLC5A12, SLC5A2, SLC60A1, SLC6A13, SLC6A19, SLC6A3, SLC7A13, SLC7A7, SLC7A8, SLC7A9, SLFN11, SLFN12, SLFN13, SLIT2, SMAP2, SMCO3, SMIM24, SMIM3, SMIM5, SMTNL2, SNX10, SORCS3, SORD, SOST, SOSTDC1, SOWAHA, SOX11, SPAG4, SPAG5, SPARC, SPARCL1, SPINK1, SPINK13, SPOCK1, SPRY1, SPTBN2, SRGN, SSPN, ST6GALNAC2, ST6GALNAC3, ST8SIA4, STAMBPL1, STAP1, STC2, STK39, SUCLG1, SUCLG2, SUCNR1, SUGCT, SULT1C2, SUOX, SUSD2, SUSD4, SYNE4, SYNM, SYPL2, TAC1, TAP1, TBC1D24, TCEAL2, TCF21, TCF4, TCIM, TCIRG1, TEX11, TFAP2A, TFAP2B, TFCP2L1, TGFA, TGFBI, TGFBR3, THBS2, THEMIS, THEMIS2, THSD7A, TIMP1, TINAG, TKFC, TLCD3A, TLR1, TLR2, TLR3, TLR7, TLR8, TM4SF18, TM6SF1, TM7SF2, TMC4, TMCC1, TMED6, TMEM140, TMEM174, TMEM178A, TMEM207, TMEM213, TMEM252, TMEM45A, TMEM45B, TMEM52B, TMEM61, TMEM72, TMEM91, TMPRSS2, TMPRSS4, TMSB10, TNFAIP3, TNFAIP6, TNFAIP8, TNFRSF1B, TNFSF13B, TNFSF15, TNFSF9, TNNC1, TOP2A, TOX2, TOX3, TPD52L1, TPK1, TPSB2, TPX2, TREH, TREM2, TRIB3, TRIM22, TRIM59, TRIM6, TRIM63, TRIM71, TRIM9, TSPAN1, TSPAN13, TSPAN33, TSPAN8, TST, TTC36, TTK, TUBA1A, TUBAL3, TUBB2A, TUBB2B, TUBB6, TYMP, TYMS, TYROBP, TYRP1, UBE2L6, UCHL1, UGT2B28, UGT3A1, UHRF1, UMOD, UPK1B, UPP2, UQCRC1, USP2, VAV3, VCAM1, VCAN, VDR, VEGFA, VEGFC, VIM, VLDLR, VMP1, VSIG4, VTCN1, VWF, WASF3, WDR54, WDR72, WLS, WNK4, WT1, XAF1, XPNPEP2, ZBED8, ZC3HAV1L, ZGPAT, ZMYND12, ZNF267, ZNF320, ZNF385B, ZNF395
